Source: Rummagene, which extracts columns of genes from supplementary tables. Genes are given as human symbols even where the study used another organism, and not in the table's order.

Genes (32): ABCB6, ABCG2, ARNT, ATP5MF, BRI3, CASP8, COL3A1, DNAJC15, EMILIN1, FBXO17, GNB2, H4C3, LAMTOR4, MAGEA1, MAGEA10, MEIS2, MT3, NMNAT2, PCBP3, PEG10, PHKG1, PTMS, RPL5, RPS16, RPS18, RPS8, SCG3, SOX4, TOP2A, TP53, TUBB2B, YBX1
Column: mmc7.xlsx-Foglio1-Table_S6_List_of_RT-PCR_primers
Caption: Supplementary data 7

Genes (363): ABCA3, ABCB1, ABLIM1, ACOT7, ACTL6B, ACVR1B, ADAM22, ADCYAP1R1, ADGRB3, AGTPBP1, AHSA1, AKAP1, AKAP12, ALK, ANK2, ANKRD46, ANP32A, AP1S2, ARHGEF7, ARK2C, ARL6IP1, ASCL1, ASRGL1, ATCAY, ATL1, ATP6V0E2, ATP6V1B2, AUTS2, BEND4, BEX1, BEX2, BIRC5, BMP7, BMPR1B, C14orf132, CACNA1B, CACNA2D2, CADM1, CAMSAP1, CCDC167, CCND1, CCNI, CCP110, CCSAP, CD200, CDC42EP3, CDCA5, CDKN2C, CDKN3, CELF2, CENPU, CENPV, CEP15, CEP44, CERK, CETN3, CHGA, CHGB, CHML, CHRNA3, CKB, CLASP2, CLGN, CRACD, CRH, CRMP1, CSE1L, CXADR, CXCR4, CYFIP2, CYGB, DACH1, DAPK1, DBH, DCX, DDC, DDX39A, DIABLO, DKK1, DLK1, DNAJB1, DNAJC6, DNAJC9, DNER, DPYSL2, DPYSL3, DPYSL5, DTD1, DUSP4, EEF1A2, EIF1B, ELAVL2, ELAVL3, ELAVL4, EML4, EML6, ENDOG, ENO2, ESRRG, EVL, EXOC5, EYA1, FABP6, FAM107B, FAM163A, FAM167A, FAM169A, FAM171B, FAXC, FBLL1, FBXO8, FEV, FHOD3, FIGNL1, FKBP1B, FKBP4, FOXM1, FOXO3, FSD1, FZD3, GABRB3, GAL, GAP43, GATA2, GATA3, GCH1, GDAP1, GDAP1L1, GDI1, GDPD1, GGCT, GGH, GLCCI1, GLDC, GLRX, GMNN, GNB1, GNG4, GPR22, GPR27, GRB10, GRIA2, GRK3, H1-10, HAND1, HAND2, HES6, HEY1, HK2, HMGA1, HNRNPA0, HS6ST2, ICA1, IGFBPL1, IGSF3, INA, INO80C, INSM1, INSM2, IRS2, ISL1, JPT1, KDM1A, KIDINS220, KIF15, KIF1A, KIF21A, KIF2A, KIF5C, KLC1, KLF13, KLF7, KLHL13, KLHL23, KNSTRN, L1CAM, LEPROTL1, LIN28B, LMO3, LRRTM2, LSM3, LSM4, LYN, MAGI3, MANEAL, MAP1B, MAP2, MAP6, MAPK8, MAPT, MARCHF11, MCM2, MCM6, MCM7, MMD, MRPL48, MSH6, MSI2, MTCL1, MXI1, MYBL2, MYEF2, MYO5A, MYRIP, NALF1, NANOS1, NAP1L5, NAPB, NARS2, NBEA, NCAM1, NCAN, NCOA7, NCS1, NEFL, NEFM, NELFCD, NELL2, NET1, NFIL3, NGRN, NICOL1, NMNAT2, NNAT, NOL4, NPTX2, NPY, NRCAM, NRSN1, NSG1, NSG2, NUDT11, NUF2, NUSAP1, OLA1, OLFM1, PARP6, PBK, PBX3, PDK1, PEG3, PHF21B, PHOX2A, PHOX2B, PHPT1, PHYHIPL, PIK3R1, PKIA, PLPPR5, PNMA2, POLB, POPDC3, PPM1E, PPP1R9A, PPP2R3C, PRC1, PRCD, PRIM1, PRPH, PRSS12, PRSS3, PTS, QDPR, RAB33A, RAB6B, RALGDS, RANBP1, RBBP8, RBMS3, RBP1, REC8, REEP1, RET, RFC4, RGS17, RGS5, RIMBP2, RIMS3, RNF144A, RNF150, RNF157, RNFT2, RPS6KA2, RRM2, RTN1, RTN2, RUFY3, RUNDC3A, RUNDC3B, SATB1, SBK1, SCAMP5, SCG2, SCG3, SCN3A, SEC11C, SEPTIN3, SEPTIN6, SERP2, SETD7, SHC3, SHD, SINHCAF, SIX3, SLC10A4, SLC35G2, SLIT1, SLIT3, SNAP25, SNAP91, SOX11, ST3GAL6, STMN2, STMN4, STRA6, STXBP1, SV2C, SYNPO2, SYT1, SYT4, TACC2, TAGLN3, TBC1D30, TBPL1, TCEAL7, TDG, TENM4, TFAP2B, TH, THSD7A, TIAM1, TMEM108, TMEM178B, TMEM97, TMOD1, TMOD2, TMTC4, TOX2, TRAP1, TSPAN13, TSPAN7, TTC8, TUB, TUBB2A, TUBB2B, TUBB3, TUBB4B, UBE2C, UBE2T, UCP2, UNC79, VRK1, ZFTA, ZNF195, ZNF22, ZNF24, ZNF512, ZNF536, ZNF704, ZNF711, ZNF738, ZNF91, ZWILCH
Column: mmc3.xlsx-Supplementary_Table_2-Table_S2_Results_of_enrichment_analysis_of_mesenchymal_and_adrenergic_genes_expressed_in_the_cellular_clusters
Caption: Supplementary data 3

Genes (496): A2M, ABRACL, ACADVL, ACAP2, ACTA2, ACTN1, ADAM19, ADAM9, ADAMTS5, ADGRE5, ADGRG6, ADGRL3, AEBP1, AJUBA, ALDH1A3, AMMECR1, ANTXR1, ANXA1, ANXA2, ANXA5, ANXA6, APOE, APP, ARHGAP1, ARHGEF40, ARL1, ARL4A, ARMCX2, ARPC1B, ASPH, ATP10D, ATP1B1, ATP2B1, ATP2B4, ATP6V0E1, ATP8B2, ATXN1, B2M, BAG3, BGN, BHLHE41, BMP5, BNC2, BOC, BTN3A2, C1orf198, C1orf54, C6orf120, CALD1, CALU, CAPN2, CAPN6, CAVIN1, CBFB, CBLB, CCDC80, CCN1, CD164, CD44, CD59, CD63, CDH11, CETN2, CFH, CFI, CILP, CKAP4, CLIC4, CMTM3, CMTM6, CNN3, COL11A1, COL12A1, COL1A1, COL27A1, COL3A1, COL4A1, COL4A2, COL5A1, COL5A2, COL6A1, COL6A2, COL6A3, COPA, CPED1, CPS1, CRABP2, CREB3L2, CREG1, CRELD2, CRISPLD1, CRTAP, CSRP1, CTDSP2, CTNNA1, CTSB, CTSC, CTSO, CXCL12, CYBRD1, CYFIP1, CYP26A1, DCAF6, DDOST, DDR2, DESI2, DKK3, DLC1, DLX1, DLX2, DMD, DNAJC1, DNAJC10, DNAJC3, DPY19L1, DSE, DUSP14, DUSP5, DUSP6, EDEM1, EDNRA, EEIG2, EFEMP2, EGFR, EGR1, EGR3, EHD2, ELAVL1, ELF1, ELK3, ELK4, EMILIN1, EMP1, ENAH, EPHA3, EPS8, ERBIN, ERLIN1, ERRFI1, ETS1, EVA1A, EXT1, EXTL2, F2R, F2RL2, FAM114A1, FAM120A, FAM241A, FAM3C, FAM43A, FAT1, FBN1, FBN2, FGFR1, FIBIN, FILIP1L, FKBP14, FLI1, FLNA, FLRT2, FMOD, FN1, FNDC3B, FOSL1, FOSL2, FSTL1, FUCA2, FZD1, FZD2, FZD7, GABRR1, GALNT10, GAS1, GAS2, GDF15, GJA1, GLIS3, GNAI1, GNG12, GNS, GORAB, GPC6, GPR137B, GPX8, GRN, GSN, H2AC6, H2BC12, HES1, HEXB, HIBADH, HIPK3, HLA-A, HLA-B, HLA-C, HLA-F, HLX, HNMT, HOMER1, HS3ST3A1, HSP90B1, HSPA5, HSPB1, HTRA1, HYOU1, ID1, ID3, IFI16, IFITM2, IFITM3, IGF2R, IGFBP5, IGFBP6, IL13RA1, IL6ST, INSIG1, IQGAP2, IRF1, IRF2, IRF3, ITGA10, ITGA4, ITGAV, ITGB1, ITM2B, ITM2C, ITPR1, ITPRIPL2, JAK1, JAM3, JCAD, KANK2, KCNK2, KCTD12, KDELR2, KDELR3, KDM5B, KIF13A, KIRREL1, KLF10, KLF4, KLF6, L3HYPDH, LAMB1, LAMC1, LAMP1, LAPTM4A, LASP1, LATS2, LEPROT, LGALS1, LHFPL6, LHX8, LIFR, LIPA, LITAF, LIX1L, LMAN1, LMNA, LOXL2, LPP, LRP10, LRRC17, LRRC8C, LTBP1, LUZP1, MAFF, MAGT1, MAML2, MAN2A1, MANF, MBD2, MBNL1, MBTPS1, MEF2D, MEOX1, MEOX2, MEST, MGAT2, MGP, MGST1, MICAL2, MMP2, MOB1A, MRC2, MXRA5, MYADM, MYDGF, MYL12A, MYL12B, MYLIP, NANS, NBR1, NEK7, NES, NFIA, NFIC, NIBAN1, NID1, NID2, NOTCH2, NPC2, NPTN, NQO1, NR3C1, NRP1, OGFRL1, OLFML2A, OLFML2B, OLFML3, OSTC, P4HA1, PALLD, PAPSS2, PCDH18, PCOLCE2, PCSK5, PDE3A, PDE7B, PDGFC, PDIA3, PDIA4, PDIA6, PDLIM1, PEA15, PEAK1, PHLDA3, PHLDB2, PHTF2, PIAS3, PLAGL1, PLEKHA2, PLEKHH2, PLK2, PLOD2, PLOD3, PLPP1, PLS3, PLSCR1, PLSCR4, PLXDC2, POGLUT3, POLR2L, PON2, POSTN, PPIB, PPIC, PPT1, PRCP, PRDM6, PRDX4, PRDX6, PROM1, PRRX1, PTBP1, PTGER4, PTGFRN, PTN, PTPN14, PTPRG, PTPRK, PXDC1, PXDN, PYGL, QKI, QSOX1, RAB13, RAB29, RAB31, RAP1A, RAP1B, RBMS1, RCN1, RECK, REST, RGL1, RGS10, RGS3, RHOC, RHOJ, RIN2, RIT1, RNFT1, RNH1, ROBO1, ROR1, RRBP1, RUNX1, RUNX2, S1PR3, SASH1, SCPEP1, SCRG1, SDC2, SDC4, SDCBP, SDF4, SEC14L1, SEL1L3, SEMA3C, SEMA3F, SEPTIN10, SERPINE2, SERPINH1, SFT2D1, SFT2D2, SGK1, SH3BGRL, SHC1, SHROOM3, SIX1, SIX4, SKIL, SLC16A4, SLC30A1, SLC30A7, SLC35F5, SLC38A2, SLC38A6, SLC39A14, SMAD3, SNAI2, SNAP23, SOSTDC1, SOX9, SPARC, SPARCL1, SPATA20, SPCS3, SPRED1, SPRY1, SPRY4, SQSTM1, SRPX, SSBP4, SSR1, SSR3, STAT1, STAT3, STEAP1, STK38L, SUCLG2, SURF4, SVIL, SYDE1, SYNJ2, SYPL1, TBX18, TCF7L2, TENT5A, TFE3, TFPI, TGFB1I1, TGFBR2, THBS1, TIMP1, TJP1, TM4SF1, TM9SF2, TMBIM4, TMED9, TMEFF2, TMEM263, TMEM50A, TMEM87B, TNC, TNFRSF12A, TNFRSF1A, TNMD, TNS1, TOR1AIP1, TPBG, TPM1, TPM2, TRAM1, TRAM2, TRIL, TRIM5, TSC22D2, TSC22D3, TSPAN4, TUBB6, TWSG1, TXNDC12, UAP1, UGDH, VCL, VIM, WIPI1, WLS, WNT5A, WWTR1, YAP1, ZCCHC24, ZFP36L1, ZNF217
Column: mmc3.xlsx-Supplementary_Table_2-Unnamed_1
Caption: Supplementary data 3

Paper: PMC9418686
